Paper: PMC8002688
Gene lists read by software from the paper's tables and supplementary files (Rummagene). Names were converted to human gene symbols, whatever the organism studied; row order is not kept.

Column: microorganisms-09-00622.nxml--Unnamed_0
Caption: changes of mRNA relative expression for all molecules mentioned above are summarized in the **Table 2**  Fold changes of mRNA relative expression in oral epithelial cells and macrophages stimulated with A. actinomycetemcomitansIL-1βIL-6IL-8IL-18TNF-αMMP-9RANKLTLR-2TLR-4TLR-6TSLPICAM-118S
Genes (7): MMP9, TNFSF11, IL18, ICAM1, TLR4, TSLP, IL6
